Source: Rummagene, which extracts columns of genes from supplementary tables. Genes are given as human symbols even where the study used another organism, and not in the table's order.

Genes (1054): A2M, AARS1, ABCA13, ABCD3, ACD, ACHE, ACIN1, ACLY, ACOT12, ACOT9, ACSL4, ACTN3, ADAD1, ADCY2, ADCY6, ADGRD2, ADGRE1, ADGRF5, ADIG, ADORA2A, ADPGK, ADRA1D, ADRA2B, AEBP2, AGT, AGTR2, AHCYL1, AKIRIN1, AKT2, ALAD, ALDOA, ALDOB, ALG10B, ALOX15, AMER1, AMH, AMOTL1, ANGPT1, ANK2, ANO2, ANOS1, ANXA6, AOC1, AP2A1, APBB1, APEX1, APOA1, APOA4, APOD, APPL2, ARAP1, ARC, ARF6, ARG2, ARHGAP35, ARHGEF9, ARL13B, ARNT, ASIC2, ASS1, ASTE1, ATAD1, ATF3, ATM, ATP10A, ATP13A2, ATP1B1, ATP2B1, ATP5MC1, ATP5PO, ATP6AP1, ATP6V0E2, ATP6V1B1, ATP6V1B2, ATP8B3, AURKA, AXIN1, B3GNT5, B3GNT8, B4GALT5, BAD, BAG4, BAZ2A, BCAR3, BCL2, BCL2L1, BCL2L12, BCL6, BDNF, BHMT2, BIK, BIRC3, BLM, BMERB1, BMP6, BMPER, BOD1, BPIFB2, BPNT2, BRAF, BRCA1, BRD4, BRINP1, BRK1, C1QTNF3, C1R, C5AR1, C9orf78, CABP1, CACNA1D, CACNG4, CADM1, CALR, CAMK2A, CAPN10, CAPZA3, CARD11, CARMIL1, CARNMT1, CATSPER1, CAV1, CBFA2T2, CBFB, CC2D2A, CCDC39, CCL2, CCM2L, CCNB1, CD1E, CD27, CD300A, CD38, CD46, CD6, CD74, CD80, CD81, CD9, CDC25C, CDC37, CDC6, CDH24, CDK1, CDK5R1, CDK5R2, CDKN2AIP, CEACAM1, CELA1, CENPF, CEP72, CFAP410, CHAT, CHD1L, CHD5, CHD7, CHMP4A, CHRM2, CHRNA4, CHRNA6, CHRNA7, CHUK, CIMAP3, CISH, CITED1, CKS1B, CLDN4, CLEC16A, CLEC3B, CLIC1, CLN3, CLN6, CLPS, CLU, CMKLR1, CMPK2, CNGB1, CNOT11, CNOT12, CNTF, CNTNAP1, COL2A1, COL4A4, COL8A2, COMP, CORO1A, CPAP, CPEB3, CPLANE1, CPT1A, CR1, CRABP2, CREBBP, CREM, CRH, CRHR1, CRP, CRTC1, CRYAA, CRYAB, CSN1S1, CSNK2A2, CTDP1, CTLA4, CTSZ, CTTN, CUBN, CUL1, CUL3, CUL9, CX3CL1, CX3CR1, CXCL6, CYP17A1, CYP1A1, CYP4F8, CYRIB, DAB2IP, DACT2, DBF4, DBNL, DCTN3, DDIAS, DDX1, DERL2, DGKI, DHFR2, DHX9, DISP3, DKC1, DKK1, DKK4, DLD, DLG3, DLX3, DMBT1, DMTN, DNAJC24, DNAJC6, DNLZ, DNMT1, DOCK3, DOCK9, DOK6, DPF2, DPH2, DPP4, DPP6, DPY19L4, DPYSL2, DRD1, DRD2, DRD3, DRD4, DSC1, DSCC1, DUSP3, DUSP6, DUSP7, DVL2, DYNAP, E2F4, ECE1, ECHS1, EDAR, EDNRB, EEF1AKMT3, EFNA1, EFNA2, EFNA5, EFNB1, EGF, EGFR, EGLN2, EGR1, EGR3, EHD2, EIF2B2, EIF4A1, ELAVL1, ELP3, EMC10, EMILIN1, ENPEP, EOMES, EPB41L4B, EPHA2, EPHB2, EPM2AIP1, EPOR, EPS15, EPS8, ERBB2, ERFE, ETAA1, EXOSC6, EYA2, EZH2, F2RL1, FAF1, FAM107A, FAM9A, FASTKD2, FBLN1, FBN1, FBXL14, FBXL5, FBXO7, FBXO8, FBXW5, FBXW8, FCER1G, FEN1, FES, FFAR3, FGA, FGB, FGF21, FGFR3, FGFRL1, FKBP6, FLNA, FOS, FOXA1, FOXA2, FOXF1, FOXL2, FOXO1, FOXO3, FRMPD1, FRS3, FSHB, FSTL4, FTMT, FUOM, FURIN, FXYD2, FYB1, FYN, GAD2, GADD45A, GALNT1, GAPDH, GATA1, GATA2, GATA3, GATA6, GCG, GCHFR, GCK, GDF15, GDF2, GDF5, GEN1, GFAP, GGA3, GGT1, GHR, GJA1, GLI2, GLI3, GLRA2, GLUL, GNAI2, GNAO1, GNRH1, GOLGA8O, GORAB, GORASP1, GOT1, GPD1L, GPER1, GPSM2, GPT, GRIN1, GRINA, GRM6, GRN, GRPEL2, GSS, H1-2, H1-4, H2AB1, H3-3B, H3C12, H3C13, H3C8, H4C11, HAMP, HAND1, HAP1, HBEGF, HDAC10, HDAC4, HEXB, HGD, HGF, HIF1A, HIRA, HLA-E, HMGA2, HMGB1, HMGB2, HMGCS1, HNF1B, HNRNPA1, HNRNPU, HOMER2, HOXA10, HOXA2, HOXB4, HRC, HRG, HRK, HS2ST1, HSCB, HSD17B10, HSF1, HSP90B1, HSPA1A, HSPD1, HTRA2, HUS1, ICAM1, IDE, IFI16, IFI6, IFNA1, IFNA21, IFNL1, IFT122, IFT172, IFT80, IGF2, IGFBP1, IHO1, IK, IL12A, IL12B, IL12RB1, IL17F, IL1A, IL1B, IL2, IL27RA, IL6, IL6ST, ILK, IMMP2L, INHA, INHBB, INPP1, INS, INSC, INSM1, IQGAP1, IQGAP3, IRAK1, IRS1, IRX2, ITCH, ITGA8, ITGB1, ITGB4, ITIH5, ITPKB, JAM3, JAML, JMJD6, JPH2, KANK4, KASH5, KAT7, KCNB1, KCND3, KCNE1, KCNE2, KCNE5, KCNJ16, KCNK4, KCNMB1, KDM1A, KHDRBS1, KHSRP, KIF16B, KIF5B, KISS1, KL, KLHL22, KLK8, KRAS, KRIT1, KRT15, KRTAP19-2, L1CAM, LAG3, LAMA1, LAMP2, LAMTOR1, LAMTOR4, LATS1, LBH, LCMT1, LDLRAD4, LEMD2, LEPROT, LIAS, LIF, LILRB1, LIMK1, LIMS1, LMNA, LOXL2, LPAR1, LPCAT2, LPIN1, LPL, LRIT3, LRP4, LRP5, LRP6, LRRC4B, LRRK2, LRSAM1, LSM1, LTBP1, LYN, MACF1, MAGEA3, MAGED1, MAGEF1, MAGI2, MALRD1, MALT1, MAML1, MAP9, MAPK3, MAPT, MATN4, MBL2, MBTPS1, MC4R, MCF2, MCM6, MCRIP1, MDH1, MDN1, ME1, MEF2A, MEF2C, MEI1, MEN1, METTL8, MFF, MGMT, MGST1, MIA3, MIEF1, MITF, MKKS, MLH3, MLIP, MMP9, MMRN2, MOSPD2, MPC1, MPC2, MPIG6B, MRAS, MRE11, MRPL14, MRPL9, MRPS23, MSH2, MSH6, MSN, MSX1, MT3, MTCL1, MTERF3, MTMR7, MTOR, MUC1, MUC16, MUSK, MVK, MYF5, MYF6, MYOCD, NABP2, NADK, NAGS, NBR1, NCAPH2, NCK1, NCLN, NCOR1, NDUFB5, NDUFS2, NDUFS3, NECTIN3, NEDD4, NEDD8, NEGR1, NFATC3, NFE2L1, NFE2L2, NIPA1, NISCH, NKX3-1, NLGN3, NLGN4X, NLRP6, NLRX1, NMD3, NME7, NMNAT3, NMT1, NOL11, NOP53, NOTCH1, NOVA1, NOX4, NPHS1, NPPA, NPR2, NQO2, NR0B1, NR1I2, NRARP, NRBP2, NRG4, NRL, NRP1, NRP2, NRXN1, NSD2, NT5C2, NTRK1, NTRK3, NTSR1, NUDT1, NUDT17, NUF2, NUP50, NUP54, NUP85, NXF2B, NXT2, OBSL1, OCSTAMP, OGT, OPN1MW2, OPRD1, OR5AR1, OR5M3, OR5P2, OR8B12, OR9A4, OSBP, OSBPL3, OTOP1, OXCT1, OXTR, P2RX1, P2RX3, P2RX4, P2RX7, P2RY1, P2RY6, PABIR1, PAFAH1B1, PANK2, PARD6A, PARD6B, PARK7, PARP1, PASK, PCBD1, PCDH17, PCDHB4, PCNA, PCNT, PCOLCE, PCSK1N, PCSK4, PDCD10, PDCD4, PDE12, PDE2A, PDE4D, PDK4, PDPK1, PDPN, PDPR, PECAM1, PELI2, PFKFB1, PFKL, PFN3, PHACTR1, PHF19, PICALM, PID1, PIK3C2A, PIK3CA, PIK3CB, PIK3CD, PIK3CG, PIK3R1, PIK3R6, PINK1, PKD2, PKDCC, PKP2, PKP4, PLA2G2C, PLAUR, PLCE1, PLCL1, PLK1, PLS1, PMF1, PMM1, PMP22, POLK, POLR2D, POM121, POR, POU2F3, POU4F2, PPARGC1A, PPARGC1B, PPFIA4, PPIA, PPM1D, PPP1R10, PPP1R11, PPP1R14D, PPP1R15A, PPP2R1A, PPP2R5C, PPP3CA, PRDM14, PRKACA, PRKAG1, PRKCD, PRKCE, PRKG1, PRKN, PRKRIP1, PRM1, PRMT8, PRNP, PROX1, PRRX1, PRSS21, PSAP, PSMA1, PSMA6, PSMB11, PSMB9, PSMC4, PSMC6, PSMD12, PSMD3, PSMD5, PSME1, PTAFR, PTEN, PTGDR2, PTGFR, PTH1R, PTK2B, PTPN11, PTPN2, PTPN22, PTPRC, PTTG1IP, PYCR1, PYHIN1, RAB3B, RAET1L, RANGRF, RAPGEF1, RARA, RBM15, RBSN, REG3G, RELA, RELN, RFC3, RFFL, RGCC, RGS17, RGS3, RHBDD3, RHEB, RHOH, RHOXF1, RIGI, RIMS4, RIOX1, RNASE3, RNF13, RNF152, RNF217, RNF5, RNF6, ROCK2, ROR2, RP1, RPA1, RPE65, RPL11, RPL23A, RPL29, RPL39, RPL5, RPS18, RPS6KB1, RPTOR, RRAGD, RREB1, RTN4R, RTP1, RYK, RYR1, S100A10, SATB1, SCAMP5, SCARB1, SCNN1B, SCUBE1, SCUBE3, SDCCAG8, SDHAF2, SDHAF4, SEC11C, SEC63, SEH1L, SEMA3G, SERINC3, SERPINF1, SERPINF2, SESN2, SETMAR, SETX, SFRP1, SFRP5, SH3D19, SHANK1, SHH, SHLD3, SHTN1, SIDT2, SIN3A, SIRPA, SIRT1, SIX1, SKIC2, SLC12A6, SLC16A8, SLC19A1, SLC1A2, SLC22A5, SLC25A33, SLC26A6, SLC2A14, SLC30A7, SLC35A4, SLC36A1, SLC44A5, SLC46A2, SLC4A8, SLC6A18, SLC6A3, SLC6A4, SLC8A1, SLC9B1, SLF2, SLIT2, SLITRK1, SLITRK5, SMAD3, SMAD6, SMAD7, SMARCD3, SMN2, SMURF1, SMYD3, SNAP25, SNCA, SNRNP70, SNUPN, SOCS7, SOD1, SOD3, SOST, SOX18, SOX8, SPARC, SPATA22, SPCS1, SPI1, SPN, SPPL2B, SPTB, SPTBN2, SRC, SRGAP2C, SRI, SRP54, SRSF5, SSU72, STAC2, STAC3, STAT3, STAT5B, STIL, STK11, STK39, STMN2, STRC, STX16, STX1B, STX3, SUFU, SULT2A1, SYK, SYP, SYT1, SYT12, SYT2, TAB3, TAF1, TAPBP, TARDBP, TBX1, TCEAL7, TCOF1, TDO2, TDP2, TEKT2, TENM4, TERF1, TEX14, TEX19, TFAP2A, TGFB1, TGFBR2, TGM2, THOC6, THTPA, THUMPD1, TIA1, TICAM1, TIGAR, TIMM8B, TIMP3, TLR1, TLR4, TMBIM6, TMC1, TMED3, TMEM163, TMEM17, TMEM201, TMEM38B, TMEM64, TMOD3, TMSB4X, TNF, TNFRSF11B, TNFRSF17, TNFRSF21, TNFSF11, TNFSF4, TNNI1, TNNI2, TNR, TOM1L2, TP53INP1, TP73, TPH1, TPR, TRA2B, TRAF2, TRAF5, TRAF6, TRAK1, TREX1, TRIM21, TRIM32, TRIM34, TRIM8, TRIOBP, TRPV1, TSC2, TSG101, TTBK2, TTYH2, TUBB, TUT7, TWF2, TWIST1, TWSG1, UBA52, UBD, UBE2F, UBE2J2, UBE2T, UCN, UGDH, UPF2, UPF3B, UPRT, UQCC3, VAX2, VEGFD, VEPH1, VIL1, VPS35, VSIR, WDR19, WDR70, WDR81, WDR82, WNK2, WNT1, WNT3, WNT4, WNT5A, WSB1, WT1, WWTR1, XCL1, XDH, XPA, YBX1, YWHAE, YWHAZ, YY1, ZAP70, ZBTB7B, ZFAND2A, ZFP36L2, ZFPM1, ZNF219, ZNF358, ZNF365, ZNF502, ZNF580, ZNF675, ZNHIT6
Column: bt-30-1-98-supple2.xlsx-GO_BP-Unnamed_108

Genes (1025): ABCC8, ABCG2, ABL2, ABRAXAS1, ACADVL, ACAT1, ACOT7, ACSL5, ACSM5, ACVR1C, ADAMTS18, ADCY7, ADCYAP1, ADM, AGTR1, AGTR2, AGXT, AHCYL1, AHSG, AK1, AK4, AKAP6, AKT1, AKTIP, ALB, ALDOB, AMHR2, ANAPC4, ANGPT2, ANK3, ANKRD54, ANP32B, ANXA2, ANXA5, AP2M1, APAF1, APBA1, APBB2, APC, APCS, APIP, APLN, APOA4, APOA5, APOB, APOBEC3A, APOE, APOO, APPL2, AQP1, AQR, ARC, ARF4, ARHGDIA, ARHGEF12, ARHGEF2, ARID3A, ARID3C, ARL13B, ARL2, ARPIN, ARRB2, ASB11, ATF4, ATF7IP, ATG101, ATP1A1, ATP2A1, ATP6V0C, ATP6V1G1, ATP7A, ATP8A2, ATR, ATRAID, ATRX, AURKA, AUTS2, AXIN2, B4GAT1, BAG3, BAG4, BAK1, BARHL1, BCAS1, BCAS3, BCL11A, BCL2L1, BECN2, BEST3, BIN1, BIN3, BLNK, BLOC1S2, BMAL1, BMP2, BMP4, BMP5, BNIP3, BNIPL, BRAF, BRCA1, BRMS1, BTG2, BTK, C1GALT1C1, C1QBP, C1QTNF1, C1S, C5AR1, C9orf72, CACNA1C, CACNA2D1, CACNB3, CAPRIN1, CARD16, CARMIL2, CASK, CASP3, CATSPER2, CAV1, CBX8, CCDC87, CCDC88B, CCL5, CCN2, CCR1, CCR10, CCR2, CCT8L2, CD109, CD160, CD163, CD300LF, CD36, CD46, CD47, CD53, CD86, CDC25C, CDH22, CDK10, CDK5R1, CDK5RAP2, CEACAM1, CELF1, CELF3, CELSR3, CENPK, CENPM, CEP76, CFAP54, CGAS, CHCHD10, CHCHD4, CHFR, CHI3L1, CHM, CHMP2B, CHN1, CHRM3, CHRNA3, CHRNA7, CHRNB2, CHST11, CHST9, CIMAP3, CKLF, CKS2, CLASP2, CLEC4E, CLEC7A, CLIC2, CLTRN, CLU, CMTM6, CMTM7, CNGA1, CNIH3, CNOT1, CNOT6L, CNTN1, COCH, COL11A1, COL18A1, COP1, COPB1, COPS8, COQ6, COX10, COX4I2, CPNE5, CPS1, CREB1, CREB3L1, CRHBP, CRK, CRYAB, CSNK1A1, CSNK2B, CTDP1, CTNNB1, CTNNBIP1, CTNS, CTSB, CTSH, CUX2, CX3CL1, CX3CR1, CXCL11, CXCL12, CXCL14, CXCL17, CXCL8, CYB5D2, CYB5R4, CYBA, CYCS, CYP19A1, CYP1A2, CYP2R1, DAB1, DAB2IP, DACT1, DAD1, DALRD3, DCANP1, DCK, DCLK2, DCLRE1B, DCTPP1, DCUN1D1, DDB1, DDX39B, DDX5, DEFB126, DGKK, DHFR, DIAPH1, DKK1, DLG1, DLG4, DLL1, DMBT1, DMRT1, DMTN, DNAJC7, DND1, DNHD1, DNM2, DNMT3A, DOCK4, DOK1, DPYSL3, DRC4, DRD1, DRD2, DRD3, DRD4, DRD5, DRG1, DRG2, DROSHA, DSG1, DSG4, DUSP1, DUSP4, DUSP8, DVL3, DYNC1H1, DYRK2, DYRK3, EAF2, ECE1, EDEM2, EDN1, EFHC1, EFNA2, EFNA3, EFNA5, EFNB1, EFNB2, EGFL7, EGFR, EGR2, EGR4, EIF2AK3, EIF2AK4, EIF2B5, EIF4A2, ELN, EME1, EME2, EMX1, ENG, ENPP1, ENTR1, EP300, EPAS1, EPHA4, EPO, EPPK1, EPX, ERBB2, ERBB3, ERBIN, EREG, ERP29, ERRFI1, ETV1, EXOSC10, EXOSC3, EYA3, EZH2, FABP4, FAM9B, FBLN1, FBXO5, FBXW2, FBXW7, FBXW8, FCER1A, FCGR2B, FERD3L, FERMT1, FFAR2, FGA, FGB, FGF13, FGF18, FGF23, FGFR2, FGFR3, FGG, FIS1, FKTN, FLNA, FMR1, FOSB, FOXA1, FOXA2, FOXC2, FOXF2, FOXJ1, FOXO3, FOXO4, FOXP3, FRS2, FSHB, FXN, FYN, FZD7, FZD9, G6PD, GABARAPL2, GAL, GALNT2, GALR1, GANAB, GAREM1, GAS2L1, GATA2, GATA3, GATA4, GATA5, GBA1, GBF1, GBP1, GBX2, GCDH, GCK, GCNT1, GDI1, GDNF, GFRAL, GGT5, GHRL, GJA5, GJD4, GLI3, GLMN, GLRA1, GNAQ, GNL1, GNRH1, GNRHR, GOLGA4, GOLGA8H, GOT1, GOT2, GPAM, GPC1, GPC4, GPD1L, GPLD1, GPR143, GPR18, GPS2, GPSM3, GREM1, GRIN2A, GRK2, GRM1, GSDME, GSK3B, GSTM2, GSTO1, GSTZ1, GTSE1, GUCY2D, GZMB, H1-3, H1-5, H1-6, H1-7, H3C10, H3C12, H4C3, HAP1, HES1, HIF1A, HIP1R, HIPK2, HMGB3, HMGCR, HNF4A, HNRNPA2B1, HNRNPU, HOMER1, HOXA11, HOXB5, HOXC13, HPCA, HSF1, HSP90AA1, HSPA14, HSPA5, HSPB1, HSPE1, HTRA1, HYAL1, IDI1, IFI16, IFI27, IFNA2, IFNB1, IFNG, IGFBP2, IGL, IK, IKBKB, IKBKG, IL10RB, IL12B, IL13, IL15, IL17F, IL17RA, IL18, IL1B, IL21, IL23R, IL33, IL6, ILDR2, ING3, INHBA, INPP4A, INPP5A, INS, INSR, INTS13, INTU, IRAK2, IRGM, ISL1, ITGA8, ITPKB, ITPR1, JAGN1, JAK2, JDP2, JMJD1C, JMJD4, JMJD6, KANK1, KCNE1, KCNE4, KCNH4, KCNJ8, KCNK1, KCNQ1, KIF18A, KIF25, KLK14, KNG1, KPTN, KRT38, KRTAP10-4, KRTAP19-3, L3MBTL1, LAMTOR3, LCAT, LCN2, LCP2, LDB1, LDLRAP1, LEF1, LEFTY1, LGMN, LHX2, LILRA1, LILRB4, LITAF, LNPEP, LOXL3, LPAR1, LPIN1, LRP2, LRP4, LRP6, LRRC32, LRRC8B, LRRK2, LRTOMT, LSM3, LTF, LURAP1, LY96, LYN, LYPD5, MAD1L1, MAEL, MAFF, MAP1A, MAPK1, MAPK14, MAPK15, MAPK7, MAPK9, MARK2, MAVS, MBTPS2, MCM7, MDH1, MDH2, MDM2, MECP2, MED12, MEF2C, MEGF11, MEN1, MEPCE, MET, METTL21C, METTL3, MEX3C, MID1IP1, MINK1, MIPEP, MMP24, MMP3, MMP9, MOGAT2, MOSPD2, MPEG1, MPST, MRPL1, MRPS26, MRPS33, MSH2, MSH6, MSTN, MT-ND3, MT1A, MTA3, MTDH, MTMR4, MTOR, MTRF1, MTSS1, MUC17, MUC21, MYB, MYDGF, MYH9, MYLIP, MYO6, MYOC, MYRIP, NAGA, NANOS2, NAT1, NBN, NCBP2, NCOA3, NCOA7, NCOR2, NCR1, NCS1, NDC1, NDUFAB1, NDUFB6, NDUFS3, NECAB2, NECTIN4, NEIL2, NEU4, NEURL2, NEUROD1, NEXMIF, NF1, NFE2, NFE2L2, NFIB, NFKBIA, NGDN, NHERF1, NHLRC1, NIPBL, NKD2, NKX2-3, NKX3-1, NLGN1, NLGN2, NLGN3, NOD2, NOG, NOS1, NOS3, NOTCH1, NOTCH3, NPC1, NPPA, NPPB, NQO2, NR4A1, NR5A1, NRARP, NRG1, NRP1, NSMAF, NSMF, NTN1, NTRK2, NTRK3, NUP85, NXF3, OLFM3, OPRK1, OR2AP1, OR5M8, OR5P3, OR7D2, OR8B12, OR8G5, OSGEP, OSM, P2RX1, P2RX4, P2RY1, P2RY4, P4HB, PABPC1L, PADI2, PAFAH1B1, PAIP2, PAK3, PAQR3, PARP1, PARP10, PARP14, PBX1, PCDHB14, PCDHB3, PCK1, PCLO, PDCD10, PDCD2, PDCD7, PDE6A, PDGFB, PDGFD, PDHA1, PEBP1, PECR, PELI1, PF4, PFKM, PHF23, PHLPP2, PIAS4, PICK1, PIGX, PIK3C2B, PIK3CB, PIK3CG, PIK3R1, PIK3R2, PINK1, PINX1, PIRT, PIWIL2, PKP4, PLA2G1B, PLA2G3, PLAA, PLCG2, PLCL1, PLEKHA1, PLEKHA8, PLK3, PLN, PMM2, PNKP, PNLDC1, POLR2E, POU2F2, PPARD, PPARGC1A, PPFIA2, PPIB, PPP1R14A, PPP1R35, PPP1R3F, PPP1R9A, PPP2CA, PPP2R3C, PPP2R5D, PPRC1, PRDM2, PRDX2, PRDX3, PRKAB1, PRKACA, PRKAR1A, PRKCZ, PRKN, PRM2, PRTG, PSEN1, PSMA2, PSMA7, PSMB10, PSMC5, PSMD1, PSMD13, PSMD4, PSMD7, PSME2, PSRC1, PTAFR, PTGIR, PTGS2, PTK2B, PTN, PTPN1, PTPN22, PTPRC, PTPRS, PTPRT, PTX3, PYCARD, PYDC1, PYGO1, RAB5A, RAB7A, RALB, RANGRF, RARA, RARB, RASA3, RASSF5, RBMY1F, RBP4, RBPJ, RBPMS2, RDH10, RECQL5, RETREG3, RFC4, RFK, RGCC, RGS4, RHBDD3, RHOA, RHOJ, RHOQ, RIMS1, RIMS2, RNASE4, RNASE8, RNF103, ROCK2, ROR2, RPA2, RPE65, RPL11, RPL24, RPL26, RPL31, RPL41, RPP21, RPS19, RPS4Y2, RRAS2, RRS1, RSPO1, RSPO2, RTKN, RTN4, RUNX1, RYBP, RYK, RYR1, RYR2, S100A10, SAMD8, SAMSN1, SASH3, SCD, SCFD1, SCLT1, SCNN1G, SDC1, SDC3, SDHAF4, SEC61B, SELENON, SELENOS, SEMA3D, SEMA4C, SEMA5A, SEMA6A, SEMG1, SERPINE1, SERPINE2, SET, SETDB2, SETMAR, SFRP2, SFRP4, SHISA7, SHLD3, SIDT2, SIN3A, SKI, SKIC8, SLC12A8, SLC12A9, SLC25A1, SLC25A28, SLC2A1, SLC30A1, SLC34A1, SLC38A10, SLC38A2, SLC45A3, SLC52A2, SLC6A4, SLC7A11, SLC8A1, SLC8A2, SLC8A3, SLC9A1, SMAD1, SMAD4, SMAD7, SMAP1, SMARCA2, SMARCA4, SMARCE1, SMC1B, SMC6, SMG7, SMO, SMPD2, SMYD2, SNCA, SNRPA, SNX17, SON, SOS1, SOX1, SOX17, SOX9, SPART, SPINK1, SPIRE1, SPPL3, SPTBN1, SPX, SRC, SRP68, SSH1, STAC, STAT1, STAT6, STAU1, STIL, STIMATE, STOML2, STX11, STX1A, STX1B, STX4, STX8, STXBP6, SUB1, SULF1, SYK, SYT1, SYT12, SYT4, SYT8, SYT9, TAF1, TAOK1, TAPBPL, TARDBP, TARM1, TASOR, TBC1D14, TBC1D20, TBC1D5, TBCD, TBPL1, TBXA2R, TCAP, TCF15, TCF21, TEKT5, TERF2, TF, TG, TGFB1, TGFB3, TGM3, THBS1, TIE1, TIFAB, TIGAR, TIMP4, TLR2, TMC6, TMEM231, TMOD2, TMSB4X, TNF, TNFSF10, TNFSF4, TNNI2, TNNI3, TNRC6B, TP53, TRABD2A, TRAF3, TRAF6, TRAM1, TRAT1, TRIM40, TRIO, TRIOBP, TSKU, TSLIG3A, TSPO, TSSK6, TTN, TUBA3E, TUFT1, TULP1, TWIST1, TXN, TYMP, U2AF1, U2AF1L4, UBB, UBE2D3, UBE2U, UBR5, UGT1A1, UHRF2, UNC13D, UNC79, UNG, UPF3B, USP27X, VAMP5, VAMP7, VCP, VDAC2, VEPH1, VIP, VPS13A, VPS18, VPS37D, VPS4A, VPS4B, VPS51, VSTM2A, WDR1, WDR5, WDR55, WDR6, WFDC3, WFDC5, WHRN, WNT2, WNT3A, WNT4, WNT5A, WNT7A, XIRP1, XPC, XRCC6, XRN2, YPEL3, YY1, ZBP1, ZBTB1, ZBTB16, ZBTB46, ZC3H12A, ZEB2, ZFYVE27, ZNF703
Column: bt-30-1-98-supple2.xlsx-GO_BP-Unnamed_109

Genes (1047): ABCA1, ABCG1, ABCG5, ABL1, ACAA1, ACACB, ACAD10, ACAT1, ACER1, ACHE, ACSS2, ACTC1, ACTR10, ACTR3C, ACTR6, ACVR1C, ADAM17, ADCY8, ADGRL3, ADPRS, ADRA2A, ADRB1, AFP, AGER, AGFG1, AGT, AGTR1, AGTR2, AIFM2, AIP, AK2, AKAP5, AKR1D1, AKR7A3, AKT1, ALG5, ALKBH1, AMBP, AMOT, ANAPC16, ANAPC2, ANGPT2, ANK3, ANXA6, AP2S1, AP3M1, APBA2, APC, APLN, APOBEC3F, APOE, APOLD1, AQP1, ARHGAP6, ARHGEF10, ARHGEF16, ARHGEF7, ARL6, ARL6IP1, ARX, ASAH1, ASB5, ASH1L, ASPH, ATF6B, ATG14, ATG2A, ATM, ATP2A2, ATP5IF1, ATP6V0D1, ATP6V1C1, ATP6V1G1, AUTS2, AXIN2, AZIN1, AZIN2, B3GNT5, BAG3, BAX, BCL10, BCL2, BEST1, BFAR, BIN3, BIRC2, BMP10, BMP4, BMP7, BOP1, BRCC3, BRD8, BSCL2, BST2, C14orf39, C1QTNF12, C1QTNF3, C2, C21orf91, C5, CABYR, CACNB2, CACNB3, CADM1, CALR, CAMP, CAPRIN2, CASP8, CAV3, CCDC63, CCDC85B, CCDC88B, CCL28, CCN1, CCN3, CCNA1, CCNJ, CCR2, CCR4, CCR6, CCT8L2, CD300A, CD36, CD3E, CD4, CD40, CD74, CDC14C, CDC26, CDC42, CDC42EP1, CDC42EP4, CDCA5, CDK11A, CDK16, CDK5R2, CDK5RAP2, CDYL2, CEACAM6, CELF2, CELSR2, CENPO, CEP63, CFAP251, CFLAR, CHFR, CHI3L1, CHIT1, CHMP6, CHPF2, CHRM1, CHRM3, CHRNA7, CHRNB1, CKAP5, CKS1B, CLCA2, CLEC12A, CLPS, CLSTN1, CLSTN3, CLU, CMA1, CNOT3, CNOT6L, CNTNAP1, COL11A1, COL11A2, COL12A1, COL27A1, COL5A1, COLQ, COMMD1, COQ4, COX11, CPE, CPLANE1, CPSF2, CR1, CREB3L1, CRH, CRHR1, CRKL, CRYGB, CSNK1A1L, CSNK1D, CSNK2A2, CSNK2B, CSTA, CSTF2T, CTDSPL2, CTHRC1, CTLA4, CTNNA1, CTNNB1, CTTN, CXCL12, CXCL5, CXCR2, CYBA, CYFIP1, CYLD, CYP11A1, CYP21A2, CYP2E1, DAB2IP, DAG1, DARS2, DBN1, DDB1, DDB2, DDIT4, DDX20, DDX39B, DEFB114, DERL2, DES, DHX8, DKK3, DLG1, DLG3, DLG4, DLL1, DLX1, DMTN, DNAJA1, DNAJB1, DNASE1L2, DND1, DNM1, DNMT1, DOCK1, DPEP1, DRD2, DRD3, DRD4, DSCAM, DSP, DTL, DUSP1, DUSP15, DUSP5, DUSP6, DUSP9, DYRK3, ECRG4, ECT2, EDN1, EDN2, EDN3, EEF1A1, EEF2K, EFNA3, EFNA4, EFNB2, EFNB3, EGR1, EGR2, EGR3, EHD4, EIF4A3, EIF4B, EIF4G2, ELANE, ELAPOR1, EMP1, EPB41L3, EPCAM, EPHA1, EPHA2, EPHA4, EPHA5, EPHA7, EPS8, ERBB2, ERBB3, ERBB4, ERCC8, ERH, ERP29, ETFBKMT, ETV5, EXOC6B, EXOSC1, EXOSC3, F11R, F2R, F2RL1, FABP1, FAM20C, FAM9C, FANCA, FARSA, FASTKD2, FBN2, FBXO22, FCER1G, FER, FGA, FGB, FGD2, FGF20, FGF8, FGFBP3, FGFR1, FGR, FIG4, FKBP1A, FMN1, FMR1, FOSL1, FOXD1, FOXF2, FOXO1, FOXQ1, FUT8, FYN, FZD1, FZD10, G6PD, GALNT3, GART, GAS6, GATA3, GATA4, GBA1, GCG, GCSAM, GDF10, GDF15, GDF2, GDF7, GDI1, GDI2, GDNF, GDPD3, GEN1, GFAP, GGT1, GH1, GHSR, GINS2, GLMP, GLRA2, GNA13, GNAS, GNPNAT1, GOLGA2, GOT1, GOT1L1, GOT2, GPAT3, GPER1, GPR15LG, GPR21, GPR4, GPRC5A, GPX1, GRIN2B, GRK2, GRM4, GSTP1, GTF2H1, GTF2H2, H1-4, H1-6, H1-7, H3C10, H3C2, H4C8, HABP4, HAMP, HAND2, HAP1, HAVCR2, HBB, HCLS1, HCST, HECW2, HES1, HES5, HHLA2, HID1, HIPK2, HMGA1, HMOX1, HOXA11, HOXA5, HOXB1, HOXB6, HP1BP3, HPCA, HPN, HPS4, HRAS, HRH3, HS3ST3B1, HSP90AB1, HSPD1, HTR1A, HTR7, HTT, HUS1, HYAL1, HYAL3, IARS1, ID1, IDH2, IFIH1, IFIT1, IFITM1, IFNA4, IFNG, IFNL1, IFNW1, IFT122, IFT46, IFT54, IGFBP4, IGLL1, IHH, IHO1, IL12B, IL12RB1, IL15, IL17A, IL1A, IL1B, IL1RAP, IL20, IL20RA, IL23A, IL38, IL4, IL6ST, ILK, INHBA, INHBB, INPP5A, INPP5B, INSR, IP6K2, IRF3, IRS2, ISG15, ISM1, ITPR1, ITPR2, IVD, JAK2, JAK3, JMJD6, JTB, KANSL2, KASH5, KCNA5, KCNC4, KCNG1, KCNH2, KCNH3, KCNK2, KCTD2, KDM2B, KDM6B, KHDRBS2, KHK, KIF13A, KIF14, KIF18B, KIF25, KIF3A, KIF5B, KIZ, KLB, KLF6, KLHL1, KMT2D, KRIT1, KRT37, KRTAP10-6, KRTAP19-4, LAMP1, LAMP3, LAMTOR1, LAMTOR2, LAMTOR5, LEMD3, LEP, LEPROT, LGR4, LILRB3, LIMK1, LMAN1, LMTK3, LPAR3, LPL, LRFN1, LRP1, LRP5, LRP6, LUZP4, LYN, LYPLAL1, LZTFL1, MACROH2A1, MAG, MAGI2, MAIP1, MAML1, MAP1A, MAP1LC3B2, MAP2K6, MAP3K7, MAP3K8, MAPK13, MAPK14, MAPK15, MAPK3, MAPRE2, MAPT, MARF1, MARK2, MARK4, MCOLN1, MCPH1, MDH2, MDM2, ME1, MEAF6, MEF2C, MEIS1, MELTF, MET, MFNG, MFSD2A, MIB2, MIDN, MIEF2, MINPP1, MIOS, MLLT11, MLYCD, MMAA, MMP9, MORF4L2, MOV10L1, MPC2, MPP7, MROH2B, MRPL44, MRPS24, MS4A2, MSH6, MSTN, MT-ATP6, MT1B, MT1G, MT1X, MT3, MTNR1B, MYB, MYC, MYO9A, MYO9B, MYOD1, NABP1, NAGLU, NBN, NCF2, NCK1, NCOA3, NDUFA13, NDUFA9, NDUFB11, NDUFB7, NDUFV1, NECTIN1, NEDD4, NEDD4L, NELFE, NEUROG1, NF2, NFKB1, NFKBIZ, NFRKB, NGF, NHP2, NIBAN1, NKAP, NKX2-2, NKX2-3, NKX2-5, NLGN2, NLRC3, NLRP6, NOD2, NODAL, NOG, NONO, NPM1, NPPA, NPPC, NPY1R, NR4A3, NRDC, NRIP1, NRTN, NRXN1, NTN1, NTRK1, NTRK3, NUCKS1, NUP133, NUP155, NUP210, NUP214, NXF2, NXF3, OAT, OGDH, OPA1, OPN1MW, OPRD1, OR10G8, OR10P1, OR51E2, OR5M11, OR8G5, OR8I2, OS9, OSBP, OSR1, OTOR, OXSM, P2RX4, P2RX5, P2RX7, P2RY2, PACRG, PACSIN2, PAFAH1B1, PAK1, PALB2, PALM2AKAP2, PANK2, PANX1, PARK7, PARP1, PCDHB13, PCDHB2, PCM1, PDE4B, PDGFA, PDGFB, PDGFC, PDHA2, PDP2, PDPK1, PEX14, PFKP, PHLDB2, PIAS1, PICALM, PIGM, PIGO, PIK3C2A, PIK3C2G, PIK3CD, PIK3R1, PINK1, PIP4K2C, PKD2, PLA2G2D, PLA2G6, PLA2R1, PLAAT2, PLCD3, PLCG1, PLEKHG5, PLXNA1, PMAIP1, PNPLA3, PNPLA8, POGZ, POLR1B, POLR1C, POLR2F, POMC, PON1, PON3, POU1F1, POU4F1, PPARD, PPARG, PPFIA1, PPID, PPM1E, PPP1R17, PPP1R1A, PPP1R27, PPP2R1A, PPP2R5E, PPP3CA, PPP3CB, PQBP1, PRCP, PRDM14, PRDM7, PRDM9, PRDX2, PRDX3, PRKAR1A, PRKCA, PRKCD, PRKCE, PRKD1, PRKD2, PRKN, PRKRA, PRMT6, PROX1, PRRT2, PSEN1, PSMA3, PSMB1, PSMB11, PSMC1, PSMC6, PSMD10, PSMD2, PSMD5, PSMD8, PSME1, PTBP2, PTCD1, PTEN, PTGES, PTH, PTK2B, PTPN1, PTPN22, PTPN23, PTPN6, PTPRC, PTPRK, PWP1, PYCARD, RAB11FIP2, RAB11FIP5, RAB1A, RAB21, RAB27B, RAB4B, RAE1, RAET1E, RAG1, RAPGEF1, RARB, RARG, RASSF1, RBFOX2, RBM11, RBM8A, RBP1, RBX1, RC3H2, RCC2, REG1A, RELN, REM1, RFC5, RGN, RGPD1, RGS10, RGS14, RHOA, RHOBTB3, RILPL1, RIOK2, RIPK1, RNASE6, RNF13, ROCK1, ROCK2, RPA3, RPH3AL, RPL10L, RPL26, RPL32, RPL36A, RPL7, RPS14, RPS20, RPS3, RPS6KB1, RPTOR, RRM1, RS1, RSPO1, RTF1, RTKN2, RTN4, RUBCN, RUFY3, RWDD3, RYR3, S100B, SAMD5, SCARA3, SCN3B, SCYL2, SDC4, SEC24A, SEC61G, SELP, SEMA3F, SEMA3G, SEMA5A, SEMA5B, SEMG2, SEPSECS, SERPINA11, SERPINA3, SERPINB9, SERPINE2, SFRP1, SFRP4, SFXN4, SGCZ, SGF29, SGTA, SH3RF1, SH3TC2, SHANK1, SHANK3, SHH, SHISA9, SHLD2, SIAH2, SIDT2, SIK2, SLC17A8, SLC1A2, SLC25A10, SLC25A12, SLC25A5, SLC26A6, SLC2A2, SLC35D2, SLC35H1, SLC36A4, SLC38A9, SLC39A14, SLC41A1, SLC45A3, SLC46A1, SLC4A10, SLC4A7, SLC5A10, SLC67A1, SLC7A2, SLC8A1, SLC8A3, SLC9A7, SLF1, SMAD2, SMAD3, SMAD7, SMARCB1, SMCR8, SMO, SMPD1, SMURF1, SMYD1, SNAI2, SNCA, SNCG, SNRPB, SNTA1, SNX10, SNX25, SOCS1, SOS2, SOSTDC1, SOX5, SOX7, SOX9, SPAST, SPIN1, SPINK1, SPOCK1, SPRTN, SPTBN2, SRC, SREBF1, SRGAP2, SRGAP2C, SRP72, SRPK1, SRSF10, SRSF6, SS18L1, SSB, SSC5D, SSH3, ST6GALNAC6, ST8SIA4, STAT3, STAT6, STIM1, STOML2, STRIP2, STX10, STX2, STX4, STXBP1, STXBP5, SUCO, SULT1C3, SUMO1, SUPT5H, SUPT6H, SWAP70, SYK, SYNE2, SYT2, SYT4, SYT5, SYT7, TAB3, TAC1, TARBP2, TBX21, TBXT, TCF23, TCTN1, TEC, TEK, TEX10, TFAP2B, TFCP2L1, TFDP1, TFR2, TGFB1I1, TGFBR1, TGFBR2, THADA, THBS1, THOC7, TIAM1, TICAM1, TICAM2, TIRAP, TK1, TKFC, TLR3, TLX2, TM7SF2, TM9SF4, TMEM208, TMEM38A, TMOD1, TMPRSS3, TMTC2, TNF, TNFAIP3, TNFRSF1B, TNFRSF8, TNFSF4, TNKS, TNNI3, TNNT1, TNNT2, TNRC6A, TOGARAM1, TOLLIP, TOP2A, TRABD2B, TRAF4, TRAF6, TREM2, TREX1, TRIAP1, TRIM32, TRIM36, TRIM56, TRMT2B, TRPM4, TSC1, TSPO, TTBK2, TTC17, TTLL6, TUBA4A, TUBB2B, TUBG2, TUBGCP2, TWIST1, TYMP, TYR, UBA52, UBAC2, UBC, UBE2G2, UBE2L3, UBE2O, UBQLN1, UBR2, UHRF1, UMODL1, UPF3A, UPF3B, USP17L2, USP18, USP51, VANGL2, VAV1, VCP, VEGFA, VGLL2, VIL1, VILL, VSNL1, WDR35, WFDC10B, WHRN, WNT1, WNT11, WNT3A, WNT4, WNT5A, WNT7A, WRAP53, WWC1, XAB2, XDH, XPO1, XPOT, YY1, ZC3H12A, ZC3H8, ZC3HAV1, ZFP36L1, ZFYVE27, ZNF365, ZNF580, ZNRF3
Column: bt-30-1-98-supple2.xlsx-GO_BP-Unnamed_110

Paper: PMC8724844 (part 52 of 138)
